Paper: PMC9968813
Source: Rummagene, which extracts columns of genes from supplementary tables. Genes are given as human symbols even where the study used another organism, and not in the table's order.

Column: fmed-10-1001813.nxml--Gene_symbol
Caption: A subset of eight genes among the DEGs was determined using the SVM–RFE algorithm (**Table 2**)  Identification of eight variables using the SVM–RFE algorithmCOL3A1TSHZ2COL1A2CDH3PSD3CEBPDPTGFRNGPIHBP1
Genes (8): TSHZ2, CDH3, PSD3, CEBPD, PTGFRN, COL3A1, GPIHBP1, COL1A2
